Source: Rummagene, which extracts columns of genes from supplementary tables. Genes are given as human symbols even where the study used another organism, and not in the table's order.

Genes (5): IL10, IL1B, IL2, IL6, IRF6
Column: OMCL2020-3476212.nxml--Cytokine_pg_mL

Paper: PMC7306849
